Paper: PMC8383074
Gene lists read by software from the paper's tables and supplementary files (Rummagene). Names were converted to human gene symbols, whatever the organism studied; row order is not kept.

Column: fimmu-12-736129.nxml--Primer
Caption: determined using validated primers for Gapdh, Zo-1, Occludin, Claudin-1, CYP1A1, Bax, Bcl-2, and p53 (**Table 2**)  Primer sequences used for RT-qPCRGAPDHZO-1OccludinClaudin-1CYP1A1BaxBcl-2P53
Genes (5): CYP1A1 BCL2 TJP1 TP53 GAPDH
